Paper: PMC12775542
Gene lists read by software from the paper's tables and supplementary files (Rummagene). Names were converted to human gene symbols, whatever the organism studied; row order is not kept.

Column: 41598_2025_Article_31482.nxml-Table_8-Target
Genes (11): APP CASP3 CD44 EGFR FN1 IL1B IL6 MMP2 MMP9 PTGS2 TNF
